Paper: PMC12747191 (part 2 of 2)
Gene lists read by software from the paper's tables and supplementary files (Rummagene). Names were converted to human gene symbols, whatever the organism studied; row order is not kept.

Column: mmc3.xlsx-Table_S5_DAPPs_in_SMM_vs_PS-Gene
Genes (673): ABCC4, ABCF1, ABI1, ABLIM1, ABLIM2, ABLIM3, ABRA, ACACA, ACIN1, ACO2, ACTA1, ACTN2, ACTN3, ACYP2, AGL, AHNAK, AHSG, AK2, AK3, AK4, AKAP1, AKAP12, AKAP6, AKR1B1, AKT1S1, ALB, ALDH7A1, ALDH9A1, ALDOA, ALPK2, ALPK3, AMPD1, AMPD2, AMPD3, ANK1, ANK3, ANKLE2, ANKRD2, ANKRD54, ANXA6, APMAP, APOBEC2, APOO, APOOL, AQP4, ARAF, ARFGAP2, ARFGAP3, ARHGAP12, ARHGAP21, ARHGAP35, ARHGDIA, ARHGEF11, ARHGEF2, ARHGEF6, ARHGEF7, ARID1A, ARL6IP6, ARPC2, ARPP21, ARVCF, ASPH, ATAD1, ATL2, ATP1A1, ATP1A2, ATP2A1, ATP2A2, ATP5F1A, ATP5ME, ATP5PF, ATPAF1, ATXN2, ATXN2L, BAG3, BCAM, BCAP31, BICD2, BIN1, BLTP1, BNIP3, C10orf71, C2CD2L, C4A, C4orf54, CA3, CACNA1S, CACNB1, CALCOCO1, CAMK2B, CAMK2D, CAPN1, CAPN3, CAPZA2, CAST, CAVIN1, CAVIN3, CAVIN4, CCAR2, CCDC6, CCDC9, CCT2, CDK16, CEBPD, CELF1, CEND1, CENPV, CEP68, CEP76, CFI, CFL1, CFL2, CHCHD3, CHCHD6, CKMT2, CLASRP, CLEC14A, CLIP1, CLTC, CLU, CLUH, CMYA5, CNOT4, COL6A1, COL6A2, COPS4, COQ8A, COX4I1, COX7C, CP, CPOX, CRYBG3, CSRP3, CTDP1, CTDSPL2, CTNNA3, CTNNBL1, CUL5, DAG1, DARS1, DCAF10, DCAF6, DCP1A, DDI2, DENND4B, DEPTOR, DES, DGKZ, DHDH, DLG1, DLGAP4, DMXL1, DNAJB2, DNPEP, DNTTIP1, DOCK7, DPYSL3, DST, DTNA, DYNC1H1, DYNC1I2, DYNC1LI1, DYRK1A, DYRK2, DYSF, ECI1, EDC4, EDF1, EHBP1L1, EI24, EIF1AD, EIF3A, EIF4B, EIF4G1, EIF4G3, EIF5A, EMD, EML1, ENAH, EPB41, EPB41L2, EPN1, ERC1, ESD, ESYT2, ETFA, EXOC7, EYA4, FABP3, FAM114A2, FAM13A, FAM234A, FASN, FBL, FBLN2, FEM1A, FERMT2, FHOD1, FILIP1, FKBP15, FLNA, FLNB, FLNC, FRY, FTL, FXR1, GAB1, GAPDH, GATAD2B, GATD3, GBF1, GEMIN5, GFPT1, GLRX3, GMPR, GORASP2, GOT1, GPATCH8, GPBP1L1, GPD1L, GPHN, GPS1, GRAMD1B, GRSF1, GSN, GSR, GTF2I, GYG1, GYS1, HADHA, HAGH, HDAC6, HDGF, HDLBP, HECTD1, HEXIM2, HMGN1, HMGN3, HNRNPA1, HNRNPK, HRC, HSD17B12, HSP90B1, HSPA1B, HSPA5, HSPA8, HSPA9, HSPB1, HSPB6, HSPB8, HSPG2, HSPH1, HTT, HUWE1, IGFN1, IMMT, IMPA1, IPO7, IRS1, ITGA6, ITGA7, ITIH2, ITPKC, ITPR1, IVNS1ABP, JCAD, JPH1, KANK1, KANK2, KCNJ8, KIAA0408, KIAA1217, KIF1B, KLC2, KLHL33, KNG1, KYAT3, LAD1, LANCL1, LAP3, LARP1, LARP4, LDAF1, LDB3, LDHA, LDHB, LEMD2, LIMCH1, LMCD1, LMNA, LMOD1, LMOD2, LNPEP, LNPK, LPP, LRRC40, LRRFIP1, LRRFIP2, LTA4H, MACF1, MACROH2A1, MAP1S, MAP2, MAP2K2, MAP2K6, MAP4, MAP4K4, MAP7D1, MAPK1, MAPK12, MAPRE1, MAPRE2, MAPT, MARCHF7, MAST2, MAST4, MATR3, MAVS, MB, MBP, MCL1, MDH1, MDH2, ME1, MED26, MIA3, MICAL2, MICAL3, MIDEAS, MLF1, MLIP, MMGT1, MN1, MOCS2, MTM1, MTRES1, MTSS1, MTSS2, MTX3, MVB12B, MYBBP1A, MYBPC1, MYBPC2, MYBPH, MYCBP2, MYCT1, MYH1, MYH2, MYH4, MYH7, MYL10, MYL2, MYL3, MYL6B, MYLK2, MYO18A, MYO18B, MYOM1, MYOM2, MYOM3, MYOT, MYOZ1, MYOZ2, MYOZ3, MYPN, NACA, NAF1, NCOR1, NDRG1, NDRG2, NDUFA8, NDUFB10, NDUFB5, NEB, NEBL, NEFH, NEK9, NEXN, NFATC1, NFATC3, NFIX, NIT2, NMNAT1, NMT1, NNT, NONO, NOPCHAP1, NOS1, NOS3, NPEPL1, NPLOC4, NRAP, NUCKS1, NUCLEOLIN, NUDT12, NUFIP2, NUMA1, NUP107, NUP153, OARD1, OBSCN, OCIAD1, OPTN, ORAI1, OSBP, OSBPL9, OTUD4, OXR1, P2RY8, PABIR1, PACSIN3, PALLD, PALMD, PBXIP1, PCBP1, PCYOX1, PCYT1A, PDE4A, PDE4B, PDE4C, PDE4D, PDE4DIP, PDHA1, PDIA3, PDIA4, PDIA6, PDLIM3, PDLIM5, PDLIM7, PEAR1, PFKFB3, PGM1, PHB2, PHKA1, PHKB, PHLDB1, PIN1, PIP4K2B, PIP4P1, PIP5K1A, PLA2G4A, PLCL2, PLEC, PLGRKT, PLIN1, PLIN4, PLIN5, PLN, PLPP7, PNPLA7, POPDC1, PPFIBP2, PPM1B, PPM1J, PPP1R12A, PPP1R12B, PPP1R14C, PPP1R1A, PPP1R2, PPP1R3A, PPP1R3D, PPP1R3G, PPP1R9A, PPP2R5A, PPP2R5C, PPP2R5D, PPP2R5E, PPP3CA, PPP3CB, PPP6R2, PRDX2, PRKAA2, PRKAR2A, PRKCE, PROB1, PRPF40A, PRR33, PRRC2A, PSMA7, PSMD9, PTGES3L, PTK2, PTMA, PTRH2, PUM2, PWP1, PWWP3B, PXN, PZP, QDPR, QKI, R3HDM2, RAB4B, RAB7A, RAF1, RANBP2, RAPH1, RASAL2, RBBP6, RBM17, RBM26, RBM5, RCSD1, REPS1, RGL2, RMDN1, ROCK2, RP1, RPS2, RPS20, RPS6, RPS6KA3, RPS6KB1, RPTOR, RRAD, RRAGC, RRAS2, RTN2, RYR1, SAFB2, SAMD4B, SBF1, SCARF2, SCRIB, SEC16A, SEC22B, SEC23IP, SEC24B, SEC31A, SELENBP1, SERBP1, SETD3, SF3B1, SF3B2, SLC16A3, SLC25A11, SLC26A6, SLC2A4, SLC30A9, SLK, SLMAP, SLTM, SMAD1, SMG1, SMPX, SMTN, SMTNL2, SNRPG, SNTA1, SNTB1, SNTB2, SNX17, SNX3, SORBS1, SOS1, SPAG9, SPATA2L, SPECC1L, SPTB, SPTBN1, SQSTM1, SRC, SRL, SRP14, SRP72, SRRM2, SRSF11, STAU2, STBD1, STIM1, STK3, STMN1, STON2, STRN3, STT3B, STYXL2, SUGP2, SUN2, SVIL, SYNC, SYNE2, SYNPO, SYNPO2, SYNPO2L, TAB1, TAB2, TACC2, TAF6, TBC1D17, TBC1D4, TCAP, TCEAL1, TDRD3, TECR, TECRL, TJAP1, TJP1, TJP2, TLE3, TLE4, TLN2, TMEM109, TMEM120B, TMEM233, TMEM38A, TNFAIP3, TNIK, TNNC1, TNNI1, TNNT1, TNNT3, TNS1, TNS2, TNXB, TOLLIP, TOM1, TOM1L2, TOPORS, TOR1AIP1, TPD52, TPD52L2, TPM1, TPM2, TPM3, TPPP3, TPR, TRDN, TRIM55, TRIM7, TRIM72, TRIO, TSC22D4, TTC1, UBA1, UBAP1, UBAP2, UBAP2L, UBE2O, UBE4B, UBR1, UBR3, UBR4, UCP3, UFD1, UGP2, ULK1, UQCRC2, USP10, USP2, USP24, USP47, VAMP2, VAMP3, VAPA, VCAN, VDAC1, VDAC3, VPS13D, VTN, WAPL, WASF2, WDR1, WDR77, WFS1, XIRP2, XK, YAP1, YJU2B, ZFYVE19, ZNF106, ZNF830, ZRANB2, ZZEF1

Column: mmc3.xlsx-Table_S6_DAPPs_in_SMM_vs_SMT-Gene
Genes (989): AAK1, ABCB6, ABCF1, ABL2, ABLIM1, ABLIM3, ABRA, ACACA, ACE, ACIN1, ACO2, ACSL1, ACTN2, ACTN3, ACY1, ACYP2, ADGRE5, ADGRL2, ADH5, ADRM1, ADSS1, AFDN, AFF4, AGBL1, AGL, AGPAT5, AHNAK, AIMP1, AK2, AK3, AKAP1, AKAP12, AKAP6, AKAP9, AKR1B1, AKR7A2, AKT1, AKT1S1, ALDH3A2, ALDH9A1, ALDOA, ALPK2, ALPK3, AMIGO1, AMPD1, AMPD2, ANGEL1, ANK2, ANK3, ANKHD1, ANKLE2, ANKRD17, ANKRD2, APMAP, APOBEC2, AQP4, ARFGAP2, ARFGEF2, ARHGAP10, ARHGAP12, ARHGAP17, ARHGAP24, ARHGAP35, ARHGAP5, ARHGEF12, ARHGEF6, ARID1A, ARMC10, ARMCX3, ARPC2, ARPP19, ARPP21, ARRB1, ARVCF, ASAP1, ASH2L, ATAT1, ATE1, ATF7, ATG4A, ATG9A, ATL2, ATP1A1, ATP1A2, ATP2A1, ATP2A2, ATP2A3, ATP2B2, ATP5F1A, ATP5ME, ATRX, ATXN2, ATXN2L, AVEN, BAG3, BAG6, BAZ1B, BCKDHA, BCL2L13, BCL9L, BCLAF1, BICD2, BIN2, BLTP1, BLTP3A, BLVRA, BLVRB, BOD1L1, BOLA1, BPGM, BTF3, C10orf71, C2CD2L, C4A, C4orf54, CA3, CA4, CACHD1, CACNA1S, CACNB1, CAD, CADM4, CALCOCO2, CALD1, CALR, CALU, CAMK2A, CAMK2B, CAMK2D, CAMK2G, CANX, CAP2, CAPN3, CARNS1, CARS1, CASKIN2, CASQ1, CAST, CAV2, CAVIN1, CAVIN2, CAVIN3, CAVIN4, CCAR2, CCDC43, CCDC6, CCDC85A, CCT2, CD2BP2, CDC37, CDC37L1, CDC42BPB, CDC42EP1, CDC42EP3, CDK14, CDK16, CDK7, CEBPB, CENPA, CEP170, CEP43, CERT1, CFL2, CHCHD3, CHMP1A, CHMP5, CHORDC1, CIC, CKM, CLASP1, CLASRP, CLIP1, CLIP4, CLK3, CLTC, CLUH, CMYA5, CNBP, CNOT4, CNP, COG3, COIL, COL1A1, COPS4, COQ9, COX4I1, CPT1B, CRTC2, CRYAB, CRYBG3, CSPP1, CSRP1, CSRP3, CTDP1, CTNNA3, CTNNB1, CTNND1, CYB5R1, CYB5R3, CYC1, DAAM2, DAB2IP, DAG1, DAP, DBI, DBNL, DCAF6, DDI2, DDOST, DDX1, DDX3X, DDX42, DDX54, DENND4C, DEPTOR, DERL1, DES, DHDH, DHRS7C, DIP2C, DLD, DLGAP4, DMD, DMXL1, DNAJA4, DNAJB2, DNAJB4, DNAJC25, DNM1L, DNMT1, DNPEP, DNTTIP1, DPYSL3, DST, DTNA, DYNC1H1, DYRK1A, DYRK2, DYSF, EBAG9, EDC4, EEF2K, EGFR, EHBP1, EHBP1L1, EHD2, EI24, EIF1AD, EIF3A, EIF3C, EIF3J, EIF4B, EIF4EBP1, EIF4G1, EIF4G3, EIF4H, EIF5B, EMD, EML3, ENAH, ENO1, ENO3, EPB41, EPB41L1, EPB41L2, EPN1, EPN2, EPPK1, EPS15L1, EPS8, ERC1, ERRFI1, ESAM, ESYT2, ETFA, EVI5L, EXOC7, EYA4, FABP3, FAM114A2, FAM120A, FAM219A, FAM234A, FARSA, FERMT2, FHL1, FHL3, FHOD1, FKBP15, FKBP3, FLNA, FLNB, FLNC, FNDC1, FNIP1, FOXK1, FSD1L, FXR1, FXR2, G3BP1, G3BP2, GAB1, GAPDH, GARRE1, GARS1, GBE1, GBF1, GFPT1, GIGYF1, GLO1, GLRX, GMPR, GNPDA1, GOLGB1, GOLM1, GOLM2, GON7, GORASP2, GOT1, GOT2, GPALPP1, GPAM, GPAT3, GPATCH8, GPHN, GPI, GPR157, GRIP2, GRK2, GSR, GSS, GTPBP1, GULP1, GYS1, H1-3, HACD1, HADHA, HAGH, HCFC1, HDAC4, HDAC6, HDGF, HECTD1, HERC1, HIP1, HIPK3, HMGA1, HMGN1, HMGN3, HMOX2, HNRNPD, HNRNPM, HNRNPUL2, HSF1, HSPA1B, HSPB1, HSPB6, HSPB7, HSPB8, HSPD1, HSPG2, HTATSF1, IDH2, IFIT3, IGFN1, IL16, ILF3, ILKAP, IMMT, IMPA1, INPP4B, INPP5F, INPPL1, IPO7, IQSEC1, IRAG1, IRF2BPL, IRS1, ITGA7, ITPKB, ITPKC, JCAD, JMY, JPH1, JPH2, JPT1, JSRP1, KANK2, KANK3, KBTBD11, KCMF1, KDM2A, KHDRBS1, KIAA0408, KIAA1143, KIAA1217, KIF1C, KIF21A, KLC1, KLC4, KLF3, KLHL33, KLHL41, KPNA3, KTN1, KYAT3, LAMC1, LANCL1, LAP3, LARP1, LARP4B, LCMT1, LDAF1, LDB3, LDHA, LDHB, LEMD2, LIMCH1, LIPE, LMCD1, LMO7, LMOD1, LMOD2, LMOD3, LNPEP, LNPK, LPP, LRRC47, LRRFIP1, LRRFIP2, LSM14A, LSP1, MAP1A, MAP1B, MAP1S, MAP2K2, MAP2K4, MAP3K20, MAP4, MAP4K4, MAP7D1, MAPK1, MAPK12, MAPK14, MAPK3, MAPRE1, MAPRE2, MAPT, MARCHF7, MARCKS, MAST2, MAST4, MAVS, MAX, MB, MB21D2, MBP, MCL1, MCM3AP, MCRIP2, MDC1, MDH1, MDH2, ME1, MEF2A, MEF2D, MEPCE, MFAP1, MFF, MIA2, MIA3, MICAL3, MICALL1, MIDEAS, MIEF1, MIGA2, MKRN2, MLF1, MLIP, MLX, MLXIP, MMGT1, MOCS2, MON1A, MPRIP, MTARC1, MTMR3, MTOR, MTRES1, MTSS2, MTX3, MVB12B, MYADM, MYBBP1A, MYBPC1, MYBPC2, MYBPH, MYCBP2, MYCT1, MYH1, MYH11, MYH14, MYH2, MYH3, MYH4, MYH7, MYH7B, MYH9, MYL1, MYL11, MYL2, MYL3, MYL6B, MYLK, MYLK3, MYO18A, MYO18B, MYO9B, MYOM1, MYOM2, MYOM3, MYOT, MYOZ1, MYOZ2, MYOZ3, MYPN, NACA, NASP, NBAS, NCOR1, NCOR2, NDRG2, NDUFV3, NEB, NEK9, NELFB, NES, NEXN, NFATC1, NFATC2, NFATC3, NFIA, NFIC, NFIX, NFRKB, NHERF2, NHSL2, NIT2, NMNAT1, NNT, NOL7, NOS3, NPEPL1, NPEPPS, NPLOC4, NRAP, NRBP1, NT5C1A, NUCKS1, NUFIP2, NUMA1, NUP50, NUP98, OARD1, OBSCN, OCIAD1, OGA, OGFRL1, OGN, ORAI1, OSBP, OSBPL9, OTUD4, OXR1, OXSR1, P2RY8, PACSIN2, PAGR1, PAK1, PAK2, PALLD, PALM2AKAP2, PANK2, PARD3, PARG, PBXIP1, PCBP1, PCDH1, PCYOX1, PCYT1A, PCYT2, PDAP1, PDCD4, PDCL3, PDE4A, PDE4B, PDE4C, PDE4D, PDIA3, PDLIM1, PDLIM3, PDLIM5, PDLIM7, PDS5B, PDZD8, PEAK1, PEAR1, PELP1, PFKFB1, PFKFB2, PFN2, PGAM2, PGK1, PGM1, PGM5, PGRMC1, PHACTR2, PHC3, PHF3, PHKA1, PHKB, PHKG1, PHLDB1, PHRF1, PI4KA, PIP4P1, PIP5K1A, PKM, PLA2G4A, PLCL1, PLEC, PLEKHA2, PLEKHG3, PLIN1, PLIN4, PLN, PML, PNPLA7, POLR2A, POM121C, PPFIA1, PPFIBP2, PPIP5K2, PPM1J, PPP1R10, PPP1R11, PPP1R12A, PPP1R12B, PPP1R14A, PPP1R1A, PPP1R3A, PPP1R3D, PPP1R3G, PPP1R9A, PPP2R5A, PPP2R5C, PPP2R5D, PPP2R5E, PPP3CA, PPP3CB, PPP3CC, PPP6R2, PRDX2, PRDX3, PRKAA1, PRKAA2, PRKACA, PRKAR1A, PRKAR2A, PRKAR2B, PRKCA, PRKCD, PRKCE, PRKCH, PRKCQ, PRKD1, PRKD2, PRKG1, PROB1, PRPF38A, PRR33, PRRC2A, PRRC2B, PRUNE1, PSIP1, PSMA2, PSMA5, PSMA6, PSMB7, PSMD2, PSMD4, PSMD9, PTK2, PTK2B, PTPN14, PTPN23, PTS, PUM2, PURA, PUS7, PWWP3B, PXN, PYGM, R3HDM2, RAB11FIP2, RAB11FIP5, RAB4B, RABGAP1L, RABGGTA, RAI14, RALGAPA1, RALGAPB, RALY, RANBP2, RAPGEF2, RAPH1, RASAL2, RASIP1, RBM10, RBM14, RBM20, RBSN, RCSD1, REM1, RETREG3, RGL2, RHOG, RIF1, RMDN3, ROCK2, RP1, RPL13, RPL24, RPL34, RPRD1B, RPS10, RPS17, RPS2, RPS21, RPS27L, RPS6, RPS6KA3, RPS6KB1, RPTOR, RRAD, RRAGC, RRAS2, RSL1D1, RTN2, RTN3, RTN4, RXRG, RYR1, S100A13, SAFB, SAMM50, SASH1, SBDS, SCRIB, SEC16A, SEC31A, SELENOS, SEPTIN4, SERBP1, SERINC3, SERPINH1, SF3B1, SF3B2, SGTA, SH3BGR, SH3PXD2A, SHANK3, SIK2, SIN3A, SIRT2, SLAIN2, SLC12A2, SLC16A1, SLC16A3, SLC20A2, SLC25A11, SLC25A4, SLC2A4, SLC4A7, SLC7A2, SLC9A1, SLIRP, SLK, SLMAP, SMARCC2, SMG1, SMG7, SMPX, SMTN, SMTNL2, SMYD1, SNRNP70, SNTA1, SNTB1, SNTB2, SNX1, SNX27, SNX5, SON, SORBS1, SORBS2, SOS1, SOX6, SPAG9, SPATA2L, SPATS2L, SPCS1, SPTB, SPTBN1, SQSTM1, SRL, SRP14, SRP72, SRPK1, SRPK3, SRPRA, SRRM1, SRRM2, SRSF2, SSPN, STAU2, STBD1, STIM1, STK3, STK38L, STMN1, STRADB, STRIP1, STUB1, STX16, STXBP3, STYXL2, SUN2, SVIL, SYMPK, SYNE2, SYNPO, SYNPO2, SYNPO2L, SYNRG, SZRD1, TAB2, TACC2, TAF4, TAF6, TAGLN2, TANC2, TARDBP, TASOR, TAX1BP1, TBC1D1, TBC1D10B, TBC1D15, TBC1D17, TBC1D4, TBX1, TCAP, TCF15, TCF4, TCOF1, TECR, TECRL, TFEB, TFG, TFRC, TGFB1I1, THRAP3, TJAP1, TJP1, TJP2, TLE4, TLK2, TLN1, TLN2, TMCC1, TMEM100, TMEM109, TMEM120B, TMEM134, TMEM201, TMEM38A, TMEM38B, TMSB10, TNFAIP3, TNIK, TNNC1, TNNC2, TNNI1, TNNT1, TNNT3, TNS1, TNS2, TOB2, TOM1, TP53BP2, TP53I11, TPD52L2, TPI1, TPM1, TPM2, TPM3, TPPP, TPPP3, TPR, TRAFD1, TRAM1, TRAPPC12, TRIM72, TRIO, TRIP10, TRIR, TSC1, TSC22D4, TSSC4, TTC39C, TTC7B, TTC9, TUBA1B, TXLNB, U2SURP, UBAP1, UBAP2L, UBE2O, UBR1, UBR4, UBR5, UBXN2B, UCHL3, UCP3, UFD1, UGP2, UQCRC2, UQCRFS1, URI1, USP10, USP11, USP15, USP2, USP24, USP47, VAMP3, VAPA, VAPB, VCL, VDAC1, VDAC2, VDAC3, VIM, VIPAS39, VPS13C, VPS13D, VPS26A, VSIR, VTN, WAPL, WASF2, WASHC1, WASL, WDR1, WDR33, WDR44, WDR77, WIPF3, WWP1, XIRP2, YAP1, YBX1, YDJC, YIF1A, YJU2B, YRDC, YTHDC2, ZC3H13, ZC3H18, ZC3HAV1, ZDHHC5, ZFYVE16, ZFYVE26, ZNF658, ZNF768, ZNF830, ZNRD2, ZRANB2, ZW10

Column: mmc3.xlsx-Table_S7_DAPPs_in_PS_vs_SMT-Gene
Genes (880): A2M, AAK1, ABCB6, ABCE1, ABL2, ABLIM1, ABLIM2, ABLIM3, ABRA, ACACA, ACE, ACIN1, ACTA1, ACTN2, ACTN3, ADCY2, ADCY9, ADGRA2, ADGRE5, ADGRL2, AGBL1, AGL, AGPAT5, AHCYL2, AHNAK, AHNAK2, AHSG, AK1, AK4, AKAP1, AKAP12, AKAP6, AKAP8, AKR1B1, AKT1, AKT1S1, ALDH3A2, ALDOA, ALDOC, ALPK2, ALPK3, AMPD1, AMPD2, AMPD3, ANK2, ANKHD1, ANKRD17, ANKRD39, AP1M1, AP3D1, APBB2, APMAP, APOBEC2, APOO, APPL1, AQP4, ARAF, ARFGAP2, ARFGAP3, ARHGAP10, ARHGAP17, ARHGAP24, ARHGAP35, ARHGDIA, ARHGEF7, ARMCX3, ARPP19, ASAP1, ASB2, ATAD1, ATE1, ATF7, ATG9A, ATL2, ATP1A1, ATP1A2, ATP2A1, ATP2A2, ATP2A3, ATP2B1, ATP2B2, ATP5F1C, ATP5PF, ATRX, ATXN2, ATXN2L, AVEN, BAD, BAG3, BAZ1B, BCAP29, BCAP31, BCKDHA, BCL2L13, BCLAF1, BICD2, BIN1, BOLA1, BROX, BSDC1, BTBD10, C10orf71, C2CD2L, C4A, C4orf54, CA14, CA3, CACNA1S, CACNB1, CALCOCO2, CALD1, CALM2, CALU, CAMK2B, CAMK2D, CAMK2G, CAND2, CAP2, CAPN3, CAPRIN1, CAPZA2, CARHSP1, CARNS1, CARS1, CASKIN2, CAST, CAVIN1, CAVIN2, CAVIN3, CAVIN4, CCAR2, CCDC43, CCDC6, CCDC9B, CCNYL1, CDC37, CDC42BPB, CDC42EP1, CDK14, CDK16, CEBPD, CENPA, CEP170, CEP43, CEP68, CERT1, CFAP36, CFL2, CGNL1, CHCHD3, CHMP1A, CHMP5, CHORDC1, CIC, CKMT2, CLASP1, CLASP2, CLIP1, CLIP4, CLU, CLUH, CMYA5, CNBP, CNOT4, CNP, COBLL1, COG3, COL1A1, COL6A3, COPA, COQ8A, CPOX, CREB1, CRTC2, CRYAB, CRYBG3, CSDE1, CSRP1, CSRP3, CTNNB1, CTNND1, CTTN, CYB5R1, CYB5R3, CYBRD1, CYLD, CYP20A1, DACT3, DAG1, DBN1, DCAF6, DCLK1, DDI2, DDX1, DDX3X, DDX42, DDX54, DENND4C, DEPTOR, DERL1, DES, DGKZ, DIP2C, DLD, DMD, DMXL1, DNAJA4, DNAJB4, DNAJC25, DNM1L, DNMT1, DOCK6, DOK5, DPYSL2, DPYSL3, DST, DTNA, DYNC1H1, DYRK2, DYSF, EDC4, EDF1, EEF1AKMT4, EEF1B2, EEF1D, EEF2, EEF2K, EEPD1, EHBP1, EHBP1L1, EI24, EIF1AD, EIF2S3, EIF3C, EIF3J, EIF4B, EIF4EBP1, EIF4G1, EIF4H, EIF5A, EIF5B, ELOB, EMD, EML1, EML3, ENAH, ENO1, ENO3, EPB41, EPB41L1, EPB41L2, EPN1, EPPK1, EPRS1, EPS15, EPS8, ERBIN, ERC1, ERCC5, ERRFI1, ESAM, ETFA, EVI5L, EXOC7, FAM120A, FAM13A, FAM162A, FAM184B, FARSA, FBLN2, FBN1, FBP2, FBXL4, FERMT2, FGA, FGG, FHIT, FHL1, FHOD1, FKBP15, FKBP3, FKBP8, FLNA, FLNB, FLNC, FNDC1, FRMD6, FRY, FSD1L, FXR1, FXR2, G3BP1, GAB1, GANAB, GAPDH, GAPVD1, GARRE1, GATD3, GBE1, GEMIN5, GIGYF1, GMPR, GNPDA1, GOLM1, GOLM2, GOT1, GOT2, GPAM, GPAT3, GPATCH11, GPBP1L1, GPD1, GPD1L, GPHN, GPI, GPS1, GRSF1, GSN, GULP1, H1-2, H3-3A, HADH, HBB, HBS1L, HDAC4, HDAC6, HECTD1, HERC1, HEXIM2, HIP1, HIPK3, HIVEP2, HMGA1, HMGN3, HMOX2, HNRNPA3, HNRNPAB, HNRNPH2, HNRNPM, HNRNPU, HNRNPUL2, HRG, HSP90B1, HSPA1B, HSPA5, HSPB1, HSPB6, HSPB7, HSPB8, HSPBP1, HSPD1, HSPG2, HSPH1, HTATSF1, HUWE1, IFIT3, IFT43, IGF2BP2, IGF2R, IGFN1, IL16, IMMT, INPP4B, INPP5F, INTS13, IQSEC1, IRAG1, IRS1, IRS2, IST1, ITGA6, ITIH4, ITSN1, IWS1, JCAD, JPH1, JPH2, JPT1, JPT2, JSRP1, KANK2, KANSL3, KBTBD11, KGD4, KHSRP, KIAA0408, KIAA1143, KIAA1217, KIF13B, KIF1B, KIF1C, KIF21A, KLF3, KLHL31, KPNA1, KPNA3, KRT2, KTN1, KYAT3, LAD1, LAMTOR1, LANCL1, LAP3, LARP1, LARP4, LARP4B, LCMT1, LDB3, LDHA, LDHB, LEMD2, LIMCH1, LIMD1, LIPE, LMCD1, LMNA, LMO7, LMOD1, LMOD2, LMOD3, LNPEP, LNPK, LRPAP1, LRRFIP1, LRRFIP2, LSM14A, LSP1, LTBP2, LUC7L2, LUC7L3, LYSMD1, MACF1, MAP1A, MAP1B, MAP2, MAP2K2, MAP2K4, MAP4, MAP7D1, MAPK12, MAPK14, MAPK8IP3, MAPT, MARCKS, MAST2, MAST4, MAVS, MAX, MB, MB21D2, MBP, MCL1, MDC1, MDH1, MEPCE, MFF, MIA2, MIA3, MICALL1, MIEF1, MLIP, MLX, MLXIP, MN1, MPDZ, MPP1, MPRIP, MPZ, MTARC1, MTFR1L, MTMR3, MTOR, MTRES1, MTSS1, MYADM, MYBBP1A, MYBPC1, MYBPC2, MYBPH, MYCBP2, MYCT1, MYH1, MYH11, MYH14, MYH2, MYH3, MYH4, MYH7, MYH7B, MYL1, MYL6B, MYLK, MYLK3, MYO18A, MYO18B, MYO9B, MYOM1, MYOM2, MYOM3, MYOT, MYOZ1, MYOZ2, MYOZ3, MYPN, NACA, NAMPT, NAP1L4, NBAS, NCOR2, NDRG2, NEB, NEFM, NEXN, NFATC1, NFATC2, NFIA, NFIX, NIBAN1, NOL7, NOLC1, NOPCHAP1, NRAP, NRBP1, NT5C1A, NUP153, NUP50, OBSCN, OCIAD1, OGA, OPTN, OSBPL11, OSBPL9, OTUD4, OXR1, PABIR1, PAK1, PAK2, PAK4, PALLD, PALM2AKAP2, PALMD, PARG, PCDH1, PCIF1, PCYT1A, PDAP1, PDCD2L, PDCD4, PDCL3, PDE4C, PDE4D, PDHA1, PDHX, PDIA4, PDLIM1, PDLIM3, PDLIM5, PDLIM7, PDXDC1, PDZD8, PEBP1, PELP1, PFKFB1, PFKFB2, PFKM, PGAM2, PGK1, PGM1, PGM5, PGRMC1, PGRMC2, PHACTR2, PHKA1, PHKB, PHKG1, PHLDB1, PHLDB2, PI4KA, PKM, PLA2G4A, PLCL1, PLCL2, PLEC, PLEKHA2, PLEKHG3, PLIN4, PLIN5, PLLP, PLN, PLPP7, PLXDC2, PNKD, PNPLA7, POM121C, PPFIA1, PPFIBP1, PPIP5K2, PPM1B, PPM1J, PPP1CB, PPP1R10, PPP1R12A, PPP1R12B, PPP1R14C, PPP1R1A, PPP1R2, PPP1R3A, PPP1R3D, PPP1R3F, PPP1R9A, PPP2R5A, PPP2R5D, PPP6R1, PPP6R2, PRDX3, PRKAA2, PRKAB1, PRKAB2, PRKACA, PRKAR1A, PRKAR2A, PRKAR2B, PRKCD, PRKCH, PRKCQ, PRKD1, PRKD2, PRKG1, PROB1, PRR33, PRRC2A, PRRC2B, PSIP1, PSMA2, PSMA5, PSMD1, PSMD4, PTGES3L, PTK2B, PTPN14, PTRH2, PUM2, PVALB, PXN, PYGM, PZP, RAB11A, RAB11FIP5, RABGAP1L, RABGGTA, RAD23B, RAI14, RALGAPB, RANBP2, RAPGEF1, RASAL2, RB1CC1, RBBP6, RBM10, RBM14, RBM20, RBSN, RCSD1, REEP5, RETREG1, RNF20, RP1, RPL34, RPLP0, RPLP2, RPRD1B, RPRD2, RPS21, RPS27L, RPS6KA3, RPS8, RPTOR, RRAGC, RRP1, RSL1D1, RTF1, RTN2, RTN4, RXRG, RYR1, S100A13, SAFB, SASH1, SBDS, SCAMP1, SCRIB, SEC16A, SEC22B, SEC23IP, SEC31A, SEPTIN4, SERPINF2, SERPINH1, SET, SETD3, SETX, SF3B1, SH3BGR, SH3KBP1, SHANK3, SIK2, SIK3, SIRT2, SLAIN2, SLC20A2, SLC25A46, SLC30A9, SLC7A2, SLC8A3, SLC9A1, SLC9A2, SLK, SMARCA5, SMG1, SMG7, SMPX, SMTNL2, SNAP23, SNTA1, SNTB1, SNTB2, SNUPN, SNX2, SNX27, SOD1, SON, SORBS1, SORBS2, SOX6, SPAG9, SPCS1, SPTB, SPTBN1, SQSTM1, SRL, SRP72, SRPRA, SRRM1, SRRM2, SRSF2, STAU2, STBD1, STIM1, STMN1, STON2, STRIP2, STT3B, STUB1, STX16, STX7, STYXL2, SUN2, SVIL, SYNC, SYNE2, SYNPO, SYNPO2, SYNPO2L, SZRD1, TAB1, TACC2, TAGLN2, TANC2, TANGO6, TAPT1, TAS1R1, TASOR, TBC1D1, TBC1D10B, TBC1D4, TBX1, TCAP, TESK2, TEX2, TFRC, TGFB1I1, THRAP3, TJAP1, TJP1, TJP2, TLN1, TMCC1, TMEM109, TMEM134, TMEM38B, TMSB10, TMX4, TNIK, TNNI2, TNNT1, TNNT3, TNS1, TOB2, TOM1, TOMM20, TOP2B, TOPORS, TOR1AIP1, TP53I11, TPI1, TPK1, TPM1, TPM3, TPMT, TPPP, TPPP3, TRAFD1, TRAM1, TRAPPC12, TRAPPC8, TRDN, TRIM28, TRIM47, TRIM54, TRIM7, TRIO, TSC1, TSC2, TSC22D4, TTC28, TTC39C, TTC7B, TTC9, TUBA1B, TXLNB, UBC, UBR3, UBR4, UBXN2B, UBXN4, UCP3, UGP2, ULK1, UQCRFS1, USE1, USO1, USP11, USP14, USP2, USP24, UTRN, VAMP2, VAMP3, VAPA, VAPB, VASP, VCAN, VCL, VDAC3, VIM, VIPAS39, VPS13C, VPS13D, VPS26A, VSIR, WASL, WDR1, WDR33, WDR44, WRNIP1, XIRP2, XK, YAP1, YARS1, YBX1, YBX3, YIF1A, YTHDC2, ZC3HC1, ZFYVE16, ZFYVE26, ZNF658, ZNF768, ZRANB2, ZSWIM4
